Paper: PMC10636064
Gene lists read by software from the paper's tables and supplementary files (Rummagene). Names were converted to human gene symbols, whatever the organism studied; row order is not kept.

Column: 41598_2023_Article_46981.nxml--Gene
Genes (5): C1QTNF9 EIF2AK3 ERN1 HSPA5 SREBF2
